Paper: PMC13638592
Source: Rummagene, which extracts columns of genes from supplementary tables. Genes are given as human symbols even where the study used another organism, and not in the table's order.

Column: DataSheet2.docx-7-Features
Genes (44): MTA2, PYM1, MLX, FTO, CEP131, HERPUD2, CRY1, WASHC1, RPN2, CFAP20, CCZ1B, PRPF4, TIMM29, DTD2, CXorf38, DHX35, BMS1, LGALS8, ZNF30, PPP2R2D, GPCPD1, PAPSS1, RAB23, LIMD1, PA2G4, SMYD2, CD40LG, GATA3, TXNL1, VPS29, EPB41L3, MAGED1, ALG2, RAE1, GSTT2, RAP1B, PPP6R2, RALGAPB, CLPP, UBE2Z, CHN2, SIGIRR, PTGES2, RABGEF1
